Gene lists read by software from the paper's tables and supplementary files (Rummagene). Names were converted to human gene symbols, whatever the organism studied; row order is not kept.

Genes (7): EXOSC9, EXOSC6, EXOSC10, EXOSC1, EXOSC2, EXOSC8, STK36
Column: JIMD-48-0.nxml-TABLE_1-PID

Paper: PMC12587030
